Source: Rummagene, which extracts columns of genes from supplementary tables. Genes are given as human symbols even where the study used another organism, and not in the table's order.

Genes (10): ADSL, P2RX7, P2RY2, P2RY8, ADA, P2RY6, P2RY4, P2RY10, ATIC, P2RY14
Column: Data_Sheet_1.docx-1-Metabolite_and_Gene1
Caption: rate of 35 arb, and an auxiliary gas flow rate of 10 arb (see **Supplementary methods 1**)  Click here for additional data file

Genes (19): P2RY14, P2RY12, P2RX1, HPRT1, PRPS1, P2RY8, P2RY13, P2RY6, P2RX7, ADA, P2RY10, P2RY1, ADSL, P2RX4, P2RY2, ATIC, P2RY4, P2RX5, P2RX6
Column: Data_Sheet_1.docx-2-Gene_Name1
Caption: rate of 35 arb, and an auxiliary gas flow rate of 10 arb (see **Supplementary methods 1**)  Click here for additional data file

Genes (8): P2RY8, P2RY10, P2RY2, ADA, ADSL, P2RY6, ATIC, P2RX7
Column: fnmol-16-1089871.nxml--Gene_name
Caption: TDs, in which, ADA and ATIC were significantly up-regulated while ADSL was significantly down-regulated (**Table 3**)  Significant differentially expressed genes and their trends were obtained by comparing the normalized counts of gene expression in the ASD and TD groupsPurine pyrimidine synthaseADAADSLATICPurinergic receptorP2X7P2Y2P2Y6P2Y8P2Y10

Paper: PMC9935591
